Paper: PMC5314112
Source: Rummagene, which extracts columns of genes from supplementary tables. Genes are given as human symbols even where the study used another organism, and not in the table's order.

Column: tp2016187x1.docx-2-Unnamed_5
Caption: Click here for additional data file
Genes (12): ZC3HAV1L, SCN7A, TNFSF13B, VWA5B1, HLA-DOA, RYR3, KLHL31, CTNNA3, STK39, PDGFRL, NCKAP1L, CAMTA1

Column: tp2016187x1.docx-3-gene
Caption: Click here for additional data file
Genes (8): KCTD15, ITGA11, FGF12, ADCY6, ADAMTS6, MYO10, ENOX1, MDGA2

Column: tp2016187a.nxml--Gene
Caption: alone (Table 2, Figure 1), but resulted in several incorrect signals being listed in **Table 3**  Top 10 association regions from the genome-wide association meta-analysis of the combined ISPC+AMPS sample and STAR*D (all race)LOC100130766/UPP2/ACVR1MTMR12PHACTR1OR52I2/C11orf40CAP2REPS1LOC116437/LINC01257/GPR133OSMRCNTN3SMS/PHEXNRG1TRPM3NCAM1TRIM58DGCR5PTCHD1DOCK1LOC116437TLE4
Genes (13): OSMR, PHACTR1, REPS1, NRG1, TRIM58, TLE4, DOCK1, CNTN3, TRPM3, NCAM1, PTCHD1, CAP2, MTMR12
